Paper: PMC4782242
Source: Rummagene, which extracts columns of genes from supplementary tables. Genes are given as human symbols even where the study used another organism, and not in the table's order.

Column: BRB3-6-e00451.nxml--CMT_subtype
Caption: our neuromuscular outpatient clinic (Department of Neurology, University Hospital RWTH Aachen, Germany) from January 20**1**  Genetic data, CMTNS2 scores and CMT subtype of the patients included in the study (N = 49)CMT1BCMT2‐I/JCMT1CCMTX1HNPPCMT1ACMT1FCMTDIECMT2A2
Genes (6): GJB1, INF2, MFN2, MPZ, NEFL, PMP22
